Gene lists read by software from the paper's tables and supplementary files (Rummagene). Names were converted to human gene symbols, whatever the organism studied; row order is not kept.

Genes (8): ACTR1B, COX14, FUT2, HLA-DRB5, LRP1, POU2AF2, POU2AF3, SFMBT1
Column: 41467_2019_9775_MOESM11_ESM.xlsx-Suppl_Data_8-Unnamed_7
Caption: In addition to eQTL analysis, we performed Summary-data-based Mendelian Randomization (SMR) analysis2**8**  Supplementary Data 8

Genes (13): ABCF1, B3GNT8, BMP2, CUTC, DUSP10, FUT2, LRP1, POU5F1B, PTPN1, SFMBT1, SLC22A4, SMAD9, TMBIM1
Column: 41467_2019_9775_MOESM12_ESM.xlsx-Suppl_Data_9-Unnamed_5
Caption: target genes, we applied in situ promoter capture Hi-C (CHi-C) data in LoVo and HT2**9**  Supplementary Data 9

Genes (28): ARFGEF2, BMP2, BMP4, BORA, CCND2, CDKN2A, CTNNB1, DUSP10, FKBP5, FUT2, GREM1, HHIP, LAMC1, LRP1, PIAS1, PRDM1, PTPN1, SF3A3, SFMBT1, SMAD9, TBX3, TCF7L2, TERT, TMBIM1, TMEM59, TNS3, WNT4, ZAP70
Column: 41467_2019_9775_MOESM12_ESM.xlsx-Suppl_Data_9-Unnamed_6
Caption: target genes, we applied in situ promoter capture Hi-C (CHi-C) data in LoVo and HT2**9**  Supplementary Data 9

Genes (125): AAMP, ABCF1, ACRBP, AKAP3, ANKRD36B, ANKRD39, APOM, ARFGAP1, ARFRP1, ARHGAP20, ARPC2, ASIC1, B3GNT8, B9D2, BORA, CABLES2, CCDC169, CCHCR1, CD27, CDK4, CEP89, CHRDL2, CLN6, COX14, CRLS1, CS, DIP2B, DIXDC1, DMAC2, DNAH1, DUSP7, EEF1A2, EIF1B, FEV, FOXL1, FUT2, GATA3, GLP2R, GNL2, GPCPD1, GPR143, GUCA1A, GUCA1B, HDDC3, HLA-DQA1, HLA-DQA2, HLA-DQB1, HLA-DRB1, HLA-DRB5, HLA-E, HSD17B6, INPP5B, IQCH, IRF8, ITIH4, JPH3, KCNK15, KCTD20, KIF7, LAMC1, LTB, MAMSTR, MCM8, MESP2, MTF1, MYCBP, MYO1A, MYT1, NEK4, NPNT, NT5DC2, NTN5, P4HA3, PARD6B, PEX11A, PHACTR1, PHETA1, PHF7, PI16, PLIN1, PNKD, POLR1H, POU2AF1, POU2AF2, POU2AF3, POU2F2, POU5F1B, PPP2R1B, PRKCD, PSORS1C1, PSORS1C2, PTPN1, PTPRT, RAD51AP1, RASIP1, RBBP8NL, RCN3, RFT1, RIMS4, RNF114, RPL10A, RPP21, RPS3, RYR3, SELENOK, SEMA3G, SFMBT1, SFTPA1, SFTPA2, SLC9A8, SPACA4, SPESP1, STAU1, TMBIM1, TMEM145, TMEM59, TNS3, TREML1, TREML2, TXNDC15, VARS2, XRRA1, ZBTB46, ZDHHC11, ZDHHC11B
Column: 41467_2019_9775_MOESM10_ESM.xlsx-Suppl_Data_7-Unnamed_3
Caption: identified risk loci, there were eQTLs for rs4546885 and LAMC1 (1q25.3), rs13020391 and lnc-RNA RP11–3**7**  Supplementary Data 7

Genes (135): AAMP, ABCF1, ACRBP, ACTR1B, AKAP3, ANKRD36, ANKRD36B, ANKRD39, APOM, ARFGAP1, ARFRP1, ARHGAP20, ARPC2, ASIC1, B3GNT8, B9D2, BORA, CABLES2, CCDC169, CCHCR1, CD27, CDK4, CEP89, CHRDL2, CLN6, COX14, CRLS1, CS, DIP2B, DIXDC1, DMAC2, DNAH1, DUSP7, EEF1A2, EIF1B, FEV, FHL3, FOXL1, FUT2, GATA3, GLP2R, GNL2, GPCPD1, GPR143, GUCA1A, GUCA1B, HDDC3, HFE, HLA-DQA1, HLA-DQA2, HLA-DQB1, HLA-DRB1, HLA-DRB5, HLA-E, HSD17B6, INPP5B, IQCH, IRF8, ITIH4, JPH3, KCNK15, KCTD20, KIF7, LAMC1, LIMA1, LIME1, LRP1, LTB, MAMSTR, MCM8, MESP2, MTF1, MYCBP, MYO1A, MYT1, NEK4, NPNT, NT5DC2, NTN5, P4HA3, PARD6B, PEX11A, PHACTR1, PHETA1, PHF7, PI16, PLIN1, PNKD, POLR1H, POU2AF1, POU2AF2, POU2AF3, POU2F2, POU5F1B, PPP2R1B, PRKCD, PSORS1C1, PSORS1C2, PTPN1, PTPRT, RAD51AP1, RASIP1, RBBP8NL, RCN3, RFT1, RIMS4, RNF114, RPL10A, RPP21, RPS3, RYR3, SELENOK, SEMA3G, SF3A3, SFMBT1, SFTPA1, SFTPA2, SHROOM2, SLC9A8, SMAD9, SPACA4, SPESP1, STAU1, TMBIM1, TMEM145, TMEM59, TNS3, TREML1, TREML2, TXNDC15, VARS2, XRRA1, ZBTB46, ZDHHC11, ZDHHC11B
Column: 41467_2019_9775_MOESM10_ESM.xlsx-Suppl_Data_7-Unnamed_4
Caption: identified risk loci, there were eQTLs for rs4546885 and LAMC1 (1q25.3), rs13020391 and lnc-RNA RP11–3**7**  Supplementary Data 7

Paper: PMC6517433
